Source: Rummagene, which extracts columns of genes from supplementary tables. Genes are given as human symbols even where the study used another organism, and not in the table's order.

Genes (1152): A2M AAGAB AASDH AASDHPPT ABCA2 ABCA3 ABCD3 ABHD3 ABITRAM ABL1 ACBD5 ACOX2 ACSL5 ACTN4 ACTR2 ACTR3 ACVR1 ADAM12 ADAMTS10 ADAR ADCY7 ADCY9 ADD1 ADGRG3 ADSS2 AFF2 AFG2B AGFG2 AGO4 AGPAT4 AGPS AIFM2 AK5 AKAP10 AKAP11 AKAP12 AKAP7 AKIRIN1 AKIRIN2 AKR1C3 AKR1E2 ALDH6A1 ALPK1 AMBRA1 AMD1 AMH AMOTL1 AMPD2 ANAPC13 ANK3 ANKHD1-EIF4EBP3 ANXA2R ANXA3 AP2A1 APBB1 APH1A APIP APMAP APOL6 AQP3 ARFGAP2 ARHGAP1 ARHGAP25 ARHGAP26 ARHGAP27 ARHGAP30 ARHGEF19 ARHGEF40 ARID3B ARID4B ARK2N ARL4C ARMC12 ARMC7 ARPC4 ASL ASNSD1 ATF1 ATG12 ATG4A ATG9B ATOX1 ATP5F1A ATP5MC3 ATP5MK ATP5PO ATP6V0E1 ATP6V0E2 ATP6V1E1 ATP8A1 ATP8B3 ATPSCKMT ATXN1 AUP1 AXIN2 B4GALT3 BAHD1 BAIAP3 BAZ1A BCL10 BCL11B BCL9L BCOR BDH1 BEX4 BHLHE40 BIN1 BIRC3 BIRC6 BMAL1 BNC2 BORCS6 BPGM BPTF BRCC3 BROX BRWD3 BST2 BTBD8 BTG3 BTN3A1 BZW1 C12orf57 C15orf61 C1QTNF3 C1orf159 C1orf21 C1orf87 C21orf91 C2CD3 C5AR1 C5orf58 C6orf120 C6orf136 C6orf47 CACNA2D2 CACNA2D4 CACUL1 CALHM6 CALM1 CALM2 CAMK2N1 CAMP CAPRIN1 CAPZA1 CARD10 CASP10 CASP2 CASP5 CASP6 CAST CCAR1 CCDC12 CCDC186 CCDC25 CCDC34 CCDC82 CCDC86 CCDC88C CCDC91 CCL20 CCL28 CCL3 CCL4 CCM2 CCNJ CCNK CCR3 CCR5 CCSER2 CD244 CD274 CD276 CD2AP CD300A CD300C CD3D CD3E CD48 CD69 CD7 CD96 CDC123 CDC14A CDC26 CDC5L CDC7 CDK19 CDK2AP2 CDK5RAP2 CDK6 CDR2 CDS2 CEACAM1 CEACAM3 CEACAM7 CEP135 CEP192 CEP350 CEP63 CETN3 CFAP92 CFAP97 CHCHD1 CHCHD3 CHM CHMP4A CHMP5 CHRM4 CHTF8 CIAPIN1 CISH CLASP1 CLASP2 CLC CLIC5 CLNS1A CLPS CMTM2 CNGB1 CNOT6 CNPPD1 COLGALT2 COPS9 COQ10B CORO2A CORO7 COX15 COX17 CPA3 CPSF3 CREBZF CRPPA CRYBG3 CTAGE15 CTDSPL2 CTLA4 CTSO CTU2 CUX2 CWC27 CWF19L1 CXCL1 CXCL5 CXCR2 CYB561 CYB561D2 CYP11A1 CYP2R1 CYP4F8 CYTH4 DCAF1 DCK DCXR DDIT4 DDOST DDX1 DDX17 DDX19A DDX19B DDX60 DEFB1 DEK DERL2 DGKZ DHRS13 DHRS9 DHX8 DIMT1 DIP2B DNAJA2 DNAJC1 DOCK4 DOK1 DPP4 DRC8 DROSHA DSTN DTD1 DTNBP1 DTX3L DUSP28 EBPL ECE2 EEA1 EEIG1 EGR2 EIF3M EIF4EBP2 ELAC1 ELF2 ELFN1 ELL ELMO1 ELMO2 ELOC ELOVL6 ELP3 ELP5 EMC6 EME1 ENOPH1 ENPP5 ENTPD6 ENY2 EPB41 EPC2 EPHX2 ERAP1 ERCC4 ERI1 ERO1A ERVFRD-1 ESCO1 ESRRA ESYT2 EVL EWSR1 EXOC3L1 EXOC6B EXT2 EZH2 F2RL2 FAIM FAM107B FAM114A1 FAM120A FAM178B FAM219A FBLN5 FBXO31 FBXO7 FCGR3A FDXACB1 FER FERRY3 FGD3 FGF18 FGFR1OP2 FGFRL1 FHIP2A FLI1 FLYWCH2 FMN1 FNBP1 FNDC9 FOCAD FOXN2 FOXP3 FPR3 FRA10AC1 FRYL FUNDC1 FYB1 FYN G3BP1 GABPA GABRB3 GAPVD1 GBP5 GCOM1 GDPD5 GFI1 GGT1 GIMAP1 GIMAP4 GIMAP5 GIMAP6 GIMAP7 GJA1 GK5 GMEB1 GMFB GMPS GNAI3 GNAO1 GNG2 GNGT2 GOLPH3 GOLPH3L GOLT1B GOPC GPA33 GPALPP1 GPN1 GPR108 GPR171 GPR52 GPRIN3 GRM4 GSDMD GSPT2 GSTP1 GTF2A1 GTF2H5 GYPC H3C12 H3C15 H3C3 H3C6 HACD4 HAUS2 HBS1L HCFC1 HCLS1 HCST HDAC1 HDC HEATR3 HEG1 HELB HELZ HERC5 HERC6 HERPUD2 HEXIM2 HINT2 HIPK2 HIRA HIVEP2 HK1 HKDC1 HLA-F HLCS HNRNPA1L2 HNRNPD HNRNPH2 HNRNPUL2 HORMAD1 HSD17B10 HSPH1 ICE1 IDS IER5 IFI16 IFIT1 IFIT2 IFIT5 IFT80 IGF1R IKBKG IKZF2 IL10RA IL12RB1 IL17RB IL18R1 IL1B IL32 IL7R ILDR1 ING3 INPP4A INSIG1 INTS13 IPO5 IPO7 ISCA2 ISCU ISG20L2 ISY1-RAB43 ITCH ITFG1 ITGAE ITGAV ITK ITM2B ITPK1 IVNS1ABP JAK3 JKAMP JPT1 KANSL1 KANSL2 KARS1 KBTBD2 KCNA3 KCNH6 KCNJ1 KEAP1 KIAA0232 KIAA0513 KIF22 KIF2A KIF3A KIF5B KIR2DL4 KIR2DS2 KIRREL3 KIT KLF12 KLHDC10 KLHL15 KLHL29 KLRB1 KLRC1 KLRC3 KLRC4 KLRD1 KLRG1 KLRK1 KRTAP10-3 KYAT1 L2HGDH LAMTOR3 LANCL1 LAPTM4A LARP7 LATS1 LCK LCOR LEF1 LENG1 LEPROT LIMA1 LKAAEAR1 LLPH LMNB1 LNPK LONRF1 LPAR1 LPAR5 LPGAT1 LPIN2 LPP LRP8 LRRC4 LRRC8C LRRFIP2 LRRN3 LSM14A LTA LTF LTN1 LYAR MADD MAGOH MALT1 MAP1B MAP2K7 MAP3K4 MAP3K7 MAP3K8 MAPK14 MAPKAP1 MAPRE2 MARCKS MARK2 MARK3 MAT2B MATR3 MBD5 MBNL1 MBOAT4 MCAT MCFD2 MDH2 MDP1 MED15 MED19 MED21 MED4 MEF2A METTL23 METTL25 MIB1 MICA MIER2 MINPP1 MIS12 MLLT3 MOB3C MPC1 MPHOSPH8 MPV17L2 MPZL2 MPZL3 MR1 MRFAP1L1 MROH2A MRPL3 MRPL9 MRPS15 MRPS17 MRPS35 MRTFA MS4A2 MS4A3 MSH6 MSRA MSS51 MTMR9 MTO1 MVB12B MVP MYADM MYBBP1A MYBL1 MYCBP MYH10 MYO1E N4BP2 NAA10 NAA30 NADK2 NAE1 NAP1L4 NAT1 NBAS NBEAL1 NCAN NCBP1 NCBP3 NCK1 NCOA2 NCOA6 NCOA7 NDFIP2 NDRG1 NDUFAF1 NDUFB10 NDUFB3 NECTIN1 NEK9 NELL2 NEMP2 NEUROG1 NF2 NFATC3 NGDN NHERF1 NIPA2 NIPAL2 NKG7 NLK NME8 NMI NMRK1 NMT2 NR3C1 NR3C2 NR4A1 NRAS NSMCE1 NSUN3 NUB1 NUDC NUDCD2 NUP210 NUP37 NUP50 NUP62CL OARD1 OAS1 OBP2B OBSCN OGDH OLFM2 OMA1 OR2A12 OR6N2 OR7E24 ORMDL3 OSBPL3 OSBPL5 OSTC OSTF1 P2RY6 P4HA2 P4HB PAG1 PAK1IP1 PALLD PANK2 PARP11 PARP3 PARP8 PARP9 PAXX PBDC1 PBX3 PCNA PCSK5 PCTP PDE3B PDE6H PDK3 PDLIM5 PDP1 PELI2 PERP PEX6 PFDN5 PGRMC2 PHC3 PHF10 PHF11 PHF14 PHF3 PHKA2 PI4K2B PIAS2 PICALM PIGB PIGK PITPNC1 PITPNM1 PJA2 PLA2G6 PLAAT4 PLEKHA1 PLEKHA2 PLEKHF1 PLGRKT PLIN4 PLLP PLXNA4 PM20D1 PMAIP1 PMF1 PMVK PNO1 PNPLA8 POC1B POFUT4 POLE4 POLI POLR1A POLR2L POLR3B POP4 PPA1 PPCS PPIB PPP1CB PPP1R11 PPP1R12A PPP1R2 PPP2R1A PPP2R5A PPP2R5C PPP2R5D PPP2R5E PPP4R3B PRAMEF7 PRDM10 PREP PRIM1 PRKCB PRKCH PRKCQ PRKD3 PRKRA PRNP PROSER1 PRPF6 PRR5 PRR5L PRXL2C PSMA2 PSMA4 PSMB1 PSMC3 PSMC5 PSMD11 PSMD4 PSME1 PSMG1 PTGIR PTGS2 PTP4A2 PTPN13 PTPN22 PTPN4 PUM1 PXN QDPR QTMAN RAB11B RAB18 RAB1A RAB28 RAB2A RAB33A RAB43 RAB6C RAB8A RABL3 RAC1 RALA RALGAPB RANGRF RAPGEF6 RASA3 RASSF3 RB1CC1 RBL1 RBL2 RBM12 RBM23 RBM8A RBSN RC3H1 RCAN1 RCAN3 RCOR1 RCSD1 RECK REST RFFL RFLNB RGS12 RGS2 RHOB RHOU RIMKLB RIN3 RIPK1 RNASE3 RNASEH1 RNF113B RNF166 RNF187 RNF220 RNF38 RNF7 RORC RPIA RPL17 RPL22 RPL27 RPN1 RPS11 RPS14 RPS15A RPS27L RRP1 RSL1D1 RSPH3 RTP4 RTRAF RUFY2 RUNX1 RUNX2 RYK S100A12 S1PR5 SAC3D1 SACM1L SASH3 SATB1 SAXO6 SBK1 SCAF11 SCNN1D SDAD1 SDCCAG8 SDHD SEC22B SEC24A SECISBP2 SELENOP SELENOW SELPLG SEMA4C SEMA4F SEPHS1 SEPSECS SERGEF SERINC1 SERINC5 SERPINB9 SETBP1 SFT2D2 SGTB SH3D19 SH3KBP1 SHFL SHISA5 SHOC2 SIRPB2 SKP1 SLA2 SLC16A10 SLC19A2 SLC25A25 SLC25A39 SLC25A40 SLC25A46 SLC30A7 SLC31A1 SLC35A3 SLC35A4 SLC35C1 SLC35D1 SLC35F2 SLC35F5 SLC38A12 SLC39A8 SLC45A3 SLC45A4 SLC61A1 SLC9A6 SLF1 SMARCA5 SMC5 SMCHD1 SNRPC SNRPD1 SNRPD2 SNRPD3 SNURF SNX13 SNX27 SOCS1 SOCS2 SORL1 SOS2 SOX13 SOX4 SPATA21 SPDYE1 SPICE1 SPIDR SPOCK2 SPOP SPTAN1 SPTY2D1 SRBD1 SREBF1 SRF SRI SRP14 SRRM1 SRSF12 SRXN1 SSBP4 SSNA1 SSX7 STAG2 STAMBPL1 STARD3NL STAT4 STAU1 STK24 STK38 STPG3 STRIP1 SUCLG1 SULF2 SULT1B1 SUSD1 SUSD4 SUZ12 SVBP SVIP SYNM SYTL2 SYTL3 SZRD1 TACO1 TADA2A TADA3 TAF15 TAF4 TAF7 TAGAP TAMALIN TANC2 TAP1 TAP2 TASL TAX1BP1 TBC1D15 TBC1D4 TBC1D7 TBCA TBCEL TBCK TC2N TCAF2 TCF7 TCOF1 TDRD6 TEFM TENT4A TES TESPA1 TGFBR3 THEMIS THOC5 THRAP3 THUMPD1 TLE4 TLNRD1 TM4SF19 TM9SF2 TM9SF3 TMA7 TMCC1 TMED5 TMEM114 TMEM161B TMEM167A TMEM254 TMEM45B TMEM60 TMEM62 TMEM65 TMEM71 TMIGD2 TNFRSF4 TNIK TNNC1 TNPO3 TOE1 TOP1 TOPORS TOR1AIP1 TP53AIP1 TP53RK TP73 TPMT TPRG1L TPRN TRABD2A TRANK1 TRAPPC13 TRIM14 TRIM33 TRIM56 TRIP4 TRIQK TRMT10C TSC1 TSEN54 TSHZ1 TSPAN1 TSPAN14 TSPAN32 TSPAN5 TSTD1 TTC27 TTC38 TTC39B TTLL1 TUBA1B TULP2 TXK UBA6 UBALD2 UBE2F UBE2J2 UBE2V2 UBE3A UBL5 UBOX5 UBP1 UBQLN1 UGDH UGP2 UQCRC2 USP1 USP25 USP39 USP4 USP47 UTP18 UTP25 UTP4 UXT VAMP2 VAMP5 VCF1 VCPIP1 VDR VEGFA VEZF1 VNN2 VPS25 VPS26A VPS26B VPS53 VPS8 VWCE WAPL WASHC3 WDPCP WDR11 WDR36 WDR7 WDR70 WDR89 WDTC1 WLS WTAP WWP1 XAF1 XPO1 XPO6 XRCC6 XRN1 XYLT1 YRDC YTHDF2 ZAP70 ZBTB14 ZBTB2 ZBTB33 ZBTB44 ZBTB6 ZC3H14 ZC3HAV1 ZCCHC4 ZDHHC18 ZDHHC2 ZDHHC20 ZDHHC4 ZER1 ZFP3 ZFPL1 ZFYVE1 ZFYVE16 ZFYVE9 ZMIZ1 ZMYM3 ZMYM5 ZMYND11 ZNF106 ZNF135 ZNF160 ZNF207 ZNF235 ZNF24 ZNF26 ZNF267 ZNF32 ZNF350 ZNF384 ZNF414 ZNF436 ZNF555 ZNF557 ZNF622 ZNF703 ZNF728 ZNF74 ZNF766 ZNF780A ZNF783 ZNF816 ZNF879 ZSCAN25
Column: srep21819-s1.xls-MaxRel-Unnamed_2
Caption: Supplementary Dataset 1

Genes (281): AAGAB ABCA2 ABCD3 ACOX2 ACTR3 ADAM12 ADAR ADD1 AMH AMOTL1 ANAPC13 AP2A1 APH1A ARFGAP2 ARHGAP30 ARK2N ARPC4 ASL ATP5PO ATP6V1E1 ATP8A1 AUP1 B4GALT3 BIN1 BMAL1 BROX BRWD3 C12orf57 C1QL2 C21orf91 C6orf136 CAPZA1 CARD10 CASP10 CASP5 CCDC12 CCNK CCSER2 CD244 CD3E CD48 CDK5RAP2 CEP350 CHCHD3 CHMP4A CHRM4 CIAPIN1 CLASP1 CLIC5 CLPS CNGB1 COPS9 CORO7 COX17 CTAGE15 CTU2 CWF19L1 CYP11A1 CYTH4 DCAF1 DCXR DDOST DDX17 DDX19B DEFB1 DHX8 DTNBP1 DTX3L ELF2 ELFN1 ELL ELMO1 ELMO2 ELOC EPB41 ESCO1 ESYT2 EWSR1 EXOC3L1 FAM178B FBXO31 FBXO7 FER FGFRL1 FHIP2A FMN1 FNDC9 FRYL GDPD5 GMEB1 GMPS GNGT2 GOLPH3 GPN1 GPR108 GSTP1 H3C3 HBS1L HCST HEG1 HERC6 HERPUD2 HINT2 HIPK2 HK1 HLA-F HNRNPA1L2 HNRNPD HSD17B10 ICE1 IDS IKBKG IL10RA IL12RB1 ILDR1 ISCU ISG20L2 ITCH KANSL1 KANSL2 KIF22 KIF2A KLRB1 KRTAP10-3 L2HGDH LKAAEAR1 LLPH LNPK LPGAT1 LRP8 LSM14A MADD MAP2K7 MAP3K4 MAP3K7 MAPKAP1 MAPRE2 MDH2 MED15 METTL23 MIS12 MPZL2 MR1 MROH2A MSH6 MSRA MVP MYBBP1A N4BP2 NAP1L4 NBAS NCBP3 NCK1 NECTIN1 NEK9 NEUROG1 NGDN NIPA2 NR3C1 NSMCE1 OBSCN OGDH OR2A12 P4HA2 P4HB PARP3 PFDN5 PGRMC2 PHC3 PI4K2B PLEKHA2 PLXNA4 PMF1 POLR2L PPA1 PPIB PPP1R11 PPP1R2 PPP2R1A PPP2R5D PRKCB PRPF6 PRR5 PSMB1 PSMC3 PSMC5 PSMD11 PSMD4 PSME1 RAB11B RAB8A RAC1 RANGRF RASA3 RB1CC1 RBL2 RIN3 RNASE3 RNF113B RPL27 RPN1 RPS11 RPS14 RRP1 RUFY2 RYK SAXO6 SCNN1D SDHD SELENOW SEPHS1 SH3KBP1 SHFL SHISA5 SHOC2 SKP1 SLA2 SLC25A39 SLC31A1 SLC35C1 SLC35D1 SLC35F2 SLC38A12 SLC9A6 SNRPC SNRPD2 SNURF SOX13 SPATA21 SPOCK2 SPTAN1 SREBF1 SRP14 SSBP4 SSNA1 STAT4 STK24 STPG3 STRIP1 SVBP TACO1 TAP1 TBC1D7 TBCA TCAF2 TENT4A THRAP3 TLE4 TLNRD1 TM9SF2 TOE1 TOR1AIP1 TP73 TRIM56 TSEN54 TSHZ1 TSPAN14 TUBA1B UBE2F UBP1 USP39 USP4 USP47 UTP18 VAMP2 VAMP5 VCPIP1 VDR VWCE XRCC6 ZBTB2 ZC3HAV1 ZDHHC20 ZDHHC4 ZMYND11 ZNF207 ZNF24 ZNF26 ZNF350 ZNF622 ZNF728
Column: srep21819-s3.xls-S3-Significant_Correlation-Target_GeneSymbol; srep21819-s3.xls-freguency-Unnamed_4
Caption: Supplementary Dataset 3

Genes (93): AAGAB ABCA2 ACOX2 ACTR3 ARK2N ATP5PO ATP6V1E1 ATP8A1 AUP1 C21orf91 C6orf136 CACNA2D4 CCNK CLPS CNGB1 COPS9 CORO7 COX17 CTU2 CWF19L1 DCAF1 DDX17 DDX19B DEFB1 DTNBP1 DTX3L ELF2 ELFN1 ELL ELMO1 ELMO2 ELOC EPB41 ESCO1 ESYT2 EWSR1 EXOC3L1 HBS1L HEG1 HERC6 HERPUD2 HINT2 HIPK2 LKAAEAR1 MAP3K7 MAPKAP1 MAPRE2 MSH6 MSRA MVP MYBBP1A N4BP2 NAP1L4 NBAS NCBP3 NCK1 NEK9 NEUROG1 NGDN NIPA2 PSME1 SHFL SHISA5 SHOC2 SKP1 SLA2 SLC25A39 SLC31A1 SLC35C1 SLC35D1 SLC35F2 SLC9A6 SREBF1 SRP14 SSBP4 SSNA1 STPG3 TBC1D7 TBCA THRAP3 TRIM56 UBE2F UBP1 USP39 USP4 USP47 UTP18 VAMP2 VAMP5 VCPIP1 VDR VWCE ZNF728
Column: srep21819.nxml--mRNA
Caption: mRMR software, two outcomes were obtained. One was a MaxRel feature table ranking the 1**2**  Significant lncRNAs based on mRMR resultFAM190BXRCC6SEPW1FAM160B1FAM115CSEPHS1SH3KBP1FERRYKSACM1LFBXO7ZBTB2RUFY2FGFRL1ASLSCNN1DFAM40ASDHDFBXO31GMEB1CCDC12CCDC23TSEN54TSPAN14TSHZ1CASP5TUBA1BCASP10CARD10CAPZA1C12orf57CD3ECD48CD244

Genes (101): AP2A1 APH1A ARFGAP2 ARHGAP30 ARPC4 B4GALT3 BIN1 BMAL1 BROX BRWD3 CDK5RAP2 CEP350 CHCHD3 CHMP4A CHRM4 CIAPIN1 CLASP1 CLIC5 CTAGE15 CXCL5 CYP11A1 CYTH4 DCXR DDOST DHX8 FAM178B FMN1 FNDC9 FRYL GDPD5 GMPS GNGT2 GOLPH3 GPN1 GPR108 GSPT2 GSTP1 H3C3 HCST HK1 HLA-F HNRNPA1L2 HNRNPD KLRB1 KRTAP10-3 L2HGDH MROH2A NECTIN1 NSMCE1 OR2A12 P4HA2 P4HB PRKCB PRPF6 PRR5 PSMB1 PSMC3 PSMC5 PSMD11 PSMD4 RAB11B RAB8A RAC1 RANGRF RASA3 RB1CC1 RBL2 RIN3 RNASE3 RNF113B RPL27 RPN1 RPS11 RPS14 RRP1 SLC38A12 SNRPC SNRPD2 SNURF SOX13 SPATA21 SPOCK2 SPTAN1 STAT4 STK24 SUSD1 TACO1 TAP1 TENT4A TLE4 TM9SF2 TOE1 TOR1AIP1 TP73 ZBTB6 ZC3HAV1 ZDHHC20 ZDHHC4 ZMYND11 ZNF207 ZNF622
Column: srep21819.nxml--mRNA_1

Genes (94): ABCD3 ADAM12 ADAR ADD1 AMH AMOTL1 AMPD2 ANAPC13 ASL C12orf57 C1QL2 CAPZA1 CARD10 CASP10 CASP5 CCDC12 CCSER2 CD244 CD3E CD48 FBXO31 FBXO7 FER FGFRL1 FHIP2A GMEB1 HSD17B10 ICE1 IDS IKBKG IL10RA IL12RB1 ILDR1 ISCU ISG20L2 ITCH KANSL1 KANSL2 KIF22 KIF2A LLPH LNPK LPGAT1 LRP8 LSM14A MADD MAP2K7 MAP3K4 MDH2 MED15 METTL23 MIS12 MPZL2 MR1 NR3C1 OBSCN OGDH PARP3 PFDN5 PGRMC2 PHC3 PI4K2B PLEKHA2 PLXNA4 PMF1 POLR2L PPA1 PPIB PPP1R11 PPP1R2 PPP2R1A PPP2R5D RUFY2 RYK SACM1L SAXO6 SCNN1D SDHD SELENOW SEPHS1 SH3KBP1 STRIP1 SVBP TCAF2 TLNRD1 TSEN54 TSHZ1 TSPAN14 TUBA1B XRCC6 ZBTB2 ZNF24 ZNF26 ZNF350
Column: srep21819.nxml--mRNA_2

Genes (34): ASL C12orf57 CAPZA1 CARD10 CASP10 CASP5 CCDC12 CCSER2 CD244 CD3E CD48 FBXO31 FBXO7 FER FGFRL1 FHIP2A GMEB1 RUFY2 RYK SACM1L SCNN1D SDHD SELENOW SEPHS1 SH3KBP1 STRIP1 SVBP TCAF2 TSEN54 TSHZ1 TSPAN14 TUBA1B XRCC6 ZBTB2
Column: srep21819.nxml--lncRNA_2

Paper: PMC4761882
